Paper: PMC12267492
Source: Rummagene, which extracts columns of genes from supplementary tables. Genes are given as human symbols even where the study used another organism, and not in the table's order.

Column: 42003_2025_8476_MOESM4_ESM.xlsx-Data2-Unnamed_7
Genes (67): PRDM5 TGFBRAP1 VCAM1 AXIN2 TCEANC2 GFM1 FOXC2 KARS1 TAFA3 P3H4 GTSE1 KCNH7 GPR156 AFAP1L1 HIPK2 PLEKHH1 DNAAF1 EPSTI1 CHKB ZNF280D WNK2 SPI1 SLC75A1 KLHDC7A MRPL3 ACP6 RNF217 RASD1 SGK2 KCNQ1 COG5 SMYD5 ABCB5 KCTD2 KNOP1 EPB41L3 CMTR2 TTC14 FAM177A1 COG2 ERICH3 GALNT12 BMP6 TSPAN32 TNIP3 PIGY ANO9 ZNF76 SLC12A4 RALGAPA1 ERMN RBMS1 TTC34 DTHD1 TEX30 TSHZ2 CAPS2 GEN1 PHF21A NIN MLYCD TMEM71 VOPP1 SH3RF2 ABRAXAS2 ACP2 MIDEAS
